Paper: PMC10534007 (part 3 of 3)
Gene lists read by software from the paper's tables and supplementary files (Rummagene). Names were converted to human gene symbols, whatever the organism studied; row order is not kept.

Column: Table_1.xlsx-Tabelle1-Genename
Caption: unique for either BFTC-905 or VMCUB-1 cells were also subjected to GO analysis ( **Additional Files 8**)  Identification of DEGs unique for either MSC-CM or FB-CM in BFCT-905 cells. Unique genes for the respective treatment group were identified by Venn diagram (A) and subjected to GO analysis. Uniquely affected DEGs by FB-CM (B, C) and by MSC-CM (D, E) are displayed  Click here for additional data file
Genes (14): POLE2 SQSTM1 CLDN4 GADD45B IDO1 SNAI1 TBP KRT14 RAD51 MICB BRCA2 CXCL10 TWIST1 MX1

Column: Table_3.xlsx-S1_unique_up_FB_B-595_elements_included_exclusively_in_BFTC905_Fib_up; Table_3.xlsx-S1_unique_up_FB_B_2-595_elements_included_exclusively_in_BFTC905_Fib_up
Caption: cells were also subjected to GO analysis ( Additional Files 8 , 9A–E , **10**)  Lists of unique DEGs corresponding with analyses displayed in Additional Files 8 , 9   Click here for additional data file
Genes (512): RPL3 MTO1 LDAF1 SIAH1 SCNM1 ZNF581 NOP2 CEP85L TSLP ZNF8 ZNG1A PRRT1 CRY1 EEF2 RPL10A ELOVL4 KCNC4 ASGR1 MPST ECSIT ETV5 SNTA1 MON1B S100A4 ZNF182 KCNH2 IP6K2 HEBP1 GPCPD1 HAUS2 RALBP1 UBE2R2 RPLP1 HBA2 WIPF3 PNISR ZNF785 HSPD1 MOB2 SIX2 JTB RPS16 MROH6 RPL24 DYRK4 CDC42SE2 YWHAG EIF3A FDPS CHST6 SUMO1 ID2 BAG3 NHSL3 LSM2 RPS19 BAIAP3 NHEJ1 ZNF516 RBM19 TIMM9 CYP1B1 C1orf210 FBLN2 CCNI RPS29 AKAP8L ZNF184 LCN10 TMEM135 RPS15A CNOT6L RMP64 ODR4 ARK2N VAMP5 ABCD4 STT3A NPDC1 SERPINH1 CDK20 NAALAD2 RNF103-CHMP3 NIPA2 PTPN2 CKB KARS1 RASGEF1A COX16 LCAT DLC1 IL23A SYT13 ZNF496 ZNF296 RNF19A ORMDL1 SERTAD1 UQCRH RASL10B NECTIN4 RPS27 ZNF227 RPL10 SPIRE2 C2CD4C H3-3B SRA1 ZNF513 KCTD7 FOXK1 MISP3 HDAC5 RRAD CKS1B CAVIN1 RSAD1 TBC1D17 PAM16 ZNF875 ACYP1 RAB1A MAP1LC3B2 DRAM2 YES1 HCN2 ACAT2 PGGHG YY1 NPM1 CREB5 DYM HINFP ARL17A SEC61G ADIPOR1 SMOX DERL1 TM2D1 BRI3 ITGB2 TMSB4X PTGES3 RPL38 QPCTL OSTC NMNAT3 RPL26 LUC7L3 GMPR2 SCN1B MEX3C EGR3 SLC16A5 CYB5A PRPF3 ADSS1 GLUD1 LMTK1 TMED4 SPON2 BCOR ZNF222 PWWP2B MUC2 SEM1 MLXIPL ZNF639 SLC22A31 TOP1MT ZNF143 CADM4 ZNF394 C19orf53 ALG3 NAA16 ZNF529 NSA2 RPL28 RPL13A RPL39 SLC7A2 RAB5IF FCGRT ZNF695 LARP1B PSMG2 RNF5 CEP57 RBM44 CD9 RDH11 RBM27 HMG20B RAB4A COX7C GTPBP3 PDE10A EXOSC5 NSUN4 RPL13 CHORDC1 DENND1C RSL1D1 CSNK2A2 DDIT4 PRPF18 ELOVL6 ATP6V0B ZNF263 EIF3E RPS10-NUDT3 RPS18 RPL36 RAB6B CDKN1A SLC39A3 MZF1 RPL8 ZNF668 KIAA1958 GATM ENGASE IMPDH2 TOMM5 TOMM7 CRTAP S100A13 SEC31A PLCD1 NAP1L1 SCAI ZBED6 KDELR1 RPL4 JPT1 EFHD1 GPRC5C ZNF230 MRPS34 PDLIM1 SAR1B MRNIP SLC25A37 ZNF165 ARC CAPN12 ABHD17B PMP22 DMRTA1 EBF3 LSM3 ZNF277 FOXK2 FOXJ1 SWI5 EML2 ETV3 RPL35A UVRAG NRP2 ZFAND1 UQCRB PHKG2 TOMM20 HMGA1 RPS14 HBE1 SUMO2 FHIP1B RP9 SOCS5 SNX5 LGALS9C DNAJB2 ST6GALNAC6 NAA15 ARID3B ELOC ELOF1 RBM7 ALYREF SLC3A2 MYL6B SDHB CPAP TCP1 RMND5A PROM1 PRDX6 RAB3IL1 MISP SLC9B2 GDA EBPL CD46 TOMM6 TNF RPL36A JUND GPX1 TMEM97 DGKE RPS2 TEKT3 ZP3 PQBP1 ALDH2 SEZ6L2 RPS11 SUGP2 COMMD6 SMAD5 TBX1 GADD45G NOAZFP NRG2 SEC61B MEIS3 RPS23 RBP4 ANKRD13D FHIT BEX3 RPS3A EEF1D GCAT NEK2 HMOX1 LARP6 HNRNPL UBB THOC3 CDR2 TRAF3IP2 TNXB TP53INP2 RPL7A POGLUT2 DNHD1 ZFTRAF1 ABRACL PLA2G3 ZNF550 NGRN ZNF598 C2orf69 HSPE1 SLC44A4 ZNF580 TRAPPC6A DHDH PSMC4 FUBP1 FXR2 FBXO17 STX16 MFF B4GALT5 ZNF341 NEURL1 BLTP3B GATAD2A CCDC28A MARCHF5 VDAC2 CPZ RPL11 PDCD2L TAGLN RPL19 GATA3 RPS17 HTRA1 SMIM3 SRRM3 CHRNB1 GCOM1 H1-0 MUC3A RPL17 IGF2 RAB25 ZNF576 PALM TDRKH MRPL2 NACA CACYBP RPAIN ZBTB35 TKT U2AF1 RPL35 ST13 NDUFS7 FOS RPS13 ZYX FAU TRAP1 PBX4 METAP1 RNPS1 OAT DDAH2 MOGS ATP6V1A PDP2 CUTA CPLX1 VAMP1 LMO4 COPB1 EEF1A1 TNFRSF6B RNF114 ERF NUFIP1 TMEM41B CRYAB NRXN2 USF1 KRT18 ZNF483 RAB9A DHPS ATP2A1 PTBP1 RPL32 PTP4A1 RPL22 SMIM7 ZNF586 SIGLEC1 ATP6V1G1 SAR1A DXO IER5L LPCAT4 MMP23B ANKRD65 GABARAPL2 RPS19BP1 EIF2S2 LPAR3 RPL34 MYLIP DUSP2 RPL27A MAPK15 RBPMS2 CMBL GBP2 URI1 ALDH18A1 GOT1 ZNF569 SAT2 METTL9 STX10 ITGAE DELE1 RPS9 PCGF2 GOLGA3 ZNF460 RPS21 ZNF787 ZDHHC18 CA5B NFE2L2 RPL23A IL18BP EBF4 NOP53 ZMYM5 ATAT1 PRSS22 SULT1A4 UBE2M CHCHD2 RPL7 C6orf136 CDC34 UBE2L6 RPL27 MIA3 ARFGAP1 BSDC1 ZNF823 SMIM26 RPS8 TRA2A SLC25A5 LSM12 RPS12 GKAP1 H2AC8 CHCHD10 RPL5 RPL30 ZNF593 LENG8 ATXN2L C20orf96 WHRN PELI2 RPS24 PFDN5 ZNF670 LRATD1

Column: Table_3.xlsx-S2_unique_down_FB_B-708_elements_included_exclusively_in_BFTC905_Fib_down; Table_3.xlsx-S2_unique_down_FB_B_2-708_elements_included_exclusively_in_BFTC905_Fib_down
Genes (624): ESPL1 TACO1 ZNF613 KIF13A ACSF3 ALDH3A2 ZNF608 ZNF45 MAML3 ZNF493 ZBED8 TMEM62 ZNF17 FCHO2 RPRD2 ZNF484 GMFB CDC42BPA GABPB2 TCTA LETM2 ZNF268 DOCK7 TSKU AGO4 ELAC1 CHD9 ZNF200 ZNF443 ZNF223 FAM193A FNDC3B ZNF224 MTERF4 ZNF132 ZNF84 ZNF888 ZNF638 ZNF813 ADO MCUB KIAA0232 ZNF202 MMP16 DIP2C RIF1 TMEM260 HOOK2 CCDC121 EPOP ZNF654 KAT14 TRAIP AS3MT ZNF107 PM20D2 ZNF324 KIAA1586 PRIMA1 TRDMT1 ANKRD52 DGLUCY HEMK2 ZNF772 ZNF552 ZNF585B ZFP3 NUDT18 FBXL14 MED23 GPR68 CLEC18A TDG ALKBH4 H3C6 PANX1 PFKL ZNF287 TECPR1 NSF ADAM17 C6orf62 GBP6 MYO9A NME6 EXOSC2 TK2 ZNF773 SAMD12 ZNF43 RNF213 GMEB1 SEMA4D ZNF865 ZNF398 RHOBTB1 FAR2 ALDH3B1 ZNF791 HDAC11 ZDHHC16 JHY ZNF100 MGAT5 NIBAN2 MTM1 FASTKD3 GPATCH8 ANKRD17 ZSCAN22 SNX9 ZIK1 APH1B ASH2L IFIT1 NUDT19 TMEM17 RAB36 SHMT1 CDK14 SEPSECS C19orf12 ZC3H6 CRYBG2 SLC8A1 FAM43A ZNF510 MAVS TRIP13 SLC60A2 ZNF185 CEP128 ZNF213 MAP4K3 PARP14 RTN4IP1 KIN STMP1 TRIM6 ZNF354C ZNF41 SLC27A4 LOXL2 CCDC97 ZNF790 ZNF320 MYO10 IDE SEMA4F ZNF518A DAPP1 SPHK2 B4GALT6 TSPYL1 BLOC1S3 SOX4 USP27X ERC1 ZNF79 ZNF518B ZNF416 SPTLC3 ZNF492 DDX52 SLC36A1 ZNF563 ZNF641 ZNF180 ZNF780A ORC2 BCDIN3D SMURF2 PTK2B ZC2HC1C ZNF566 ZNF835 ZNF319 ITPA SCRN3 TRMT61B RSPRY1 THAP5 ZHX3 LHX1 NEK7 ARHGAP27 ADNP SNX19 SCAP HGSNAT ZNF362 ACO1 SEMA5A USP25 FBXO34 RNF32 BDP1 ZNF554 ZNF334 DSG3 GTPBP2 MYO16 MRM3 MGA ARID5B TENM4 AIFM3 ZFP82 GALNT2 ZNF292 AGPAT5 ZBTB39 UCK1 PPP1R8 DHX58 ZNF501 MED16 HOXB13 ZNF22 ZNF260 ZNF445 CCNG2 DNMBP PTCD3 ZNF844 HMBS PSMD1 WASHC3 ADD3 SEC14L2 NEMF ZNF764 HEG1 ZNF786 UEVLD TM2D2 SCLT1 ZNF776 ZNF830 TMC7 NOP9 VRK1 SOWAHC RAPGEF6 ZNF891 KIFBP CSF1R FEN1 KDM3B ZNF646 MYCL ZNF549 ZNF485 ZNF311 RAI14 CA12 UBR1 TRIOBP RRAGC DDI2 ZNF429 VRK2 TCF7 ZNHIT2 PEX6 CCDC88A ZNF543 ITPRIPL1 MAP3K1 SLC23A2 ZNF761 BPTF SUZ12 ATOSA ZNF502 S1PR5 TSPYL4 COIL ZNF708 ZNF517 NCAPH SLC35A4 TBCK SIRT3 ZNF397 SLC35A5 MTCH2 PIH1D1 CGN CEP104 HMGCL EEFSEC TIAM2 USP37 ZNF285 RPAP1 GPR161 EXOC8 ENDOV SIRPA SFR1 ZKSCAN7 GOLGA7B NAGK ZNF624 VAV2 CMTR1 UCN2 R3HCC1 SLC38A9 TMEM131 STON2 GNPTAB ZNF594 GALNT18 VPS18 TAF15 ZNF28 TOR1B APPL2 NACAD ZNF274 TANC2 KMT2E STAMBP ZNF181 FNDC10 ZSCAN20 ASB13 CTSV SIK2 FAM135A IGF2BP1 ZNF626 SPA17 ZNF14 SSBP2 ZNF266 TANGO2 ZBED4 ZNF845 HMGXB4 BMPR1A DMRT2 DNAJB12 NRG4 ZFYVE16 ZNF19 ARHGAP31 ZNF607 ZNF737 ZNF469 ZNF775 PSD4 F8A3 EFCAB11 ZNF436 PRDM11 ANAPC4 NDST1 ALG8 PACSIN3 ZNFX1 SFI1 ZGRF1 RRP1 TRIM45 TMTC3 HPS5 ATG16L2 ZNF382 ZNF618 ZNF584 STC1 ZFP69 ZSCAN12 DCAF8 ACOT2 PCMTD2 ZNF221 MKS1 GIT2 ZNF155 DPY19L1 JAG1 TRIM56 NIF3L1 KIF23 KRT13 EPHA1 BICRAL KANK2 MTMR10 ERCC6L ZNF658 SLC2A12 ATP7B RASAL2 RAB23 WFDC3 ZFYVE9 ENOX2 MCM9 NEK8 EID1 ZNF572 ZNF48 ZNF225 CCDC61 MTMR12 DNAAF10 ABLIM3 FEZ2 MPI SLC35F6 BMP2K ZBTB9 ZC3HC1 ZBTB3 ENTPD5 ZNF470 BOK PKP3 ZNF792 ZNF606 ZSCAN21 TLNRD1 SLC6A12 ZNF302 ZNF615 ZNF587B KNL1 RRN3 PGBD4 JRK ZNF681 VPS39 SLC52A3 CTPS1 D2HGDH PAPOLG PPIP5K1 ZNF253 ENC1 FASTK RECQL5 MOB3A RPS6KA6 ZNF347 PRAG1 ZNF564 AMDHD2 ZNF135 PAGR1 QRICH1 DDX20 NMRAL1 MLH1 PIGW INHBA ZBTB12 BCL11B QSOX1 DNMT3B ZNF441 SALL2 MIGA1 NAT1 VEZF1 ZKSCAN5 ABTB3 ZNF616 ZNF611 TRIM33 KIF20B CORO2B STK25 NCOA6 ZNF69 TUT7 ANKHD1-EIF4EBP3 UBL4A TRMO CLK2 ZNF623 PRKG2 RPUSD2 KLHL4 LANCL2 ZNF395 TMEM44 SUFU COPA DMC1 MTFMT ABCA12 CEP162 COX20 KDM2B SAP30BP ZNF37A SDSL PLEKHA5 DUS2 ALKBH8 DGKZ DNAJC5 TMEM87B MCC DMXL1 ERCC4 FOXRED2 INKA1 ADGRL3 THRB ZBTB1 ZNF239 ZNF480 MTMR9 HLCS MAP4K5 ZNF780B IFT80 ZNF629 MAP3K4 ICMT CHM RALGAPB DTX3L ZNF514 AKAP10 ZNF837 ZNF148 POC1A ENKUR CENPF ZNF747 ZNF774 UBTF CD86 APOLD1 PALB2 CHD7 ZKSCAN3 ZNF75D EHD3 TNNI1 FUT4 BCAR1 TEPSIN ATP5MF-PTCD1 TRIM65 DCBLD1 ZSWIM4 FN1 ZNF879 FILIP1L POFUT1 TUBB4B TECPR2 KCTD12 ZNF701 MAST4 JPH2 PTPA ZNF3 TGM1 PITPNM2 RMI1 ATRIP ZNF497 ZNF473 HIVEP1 PIAS2 GJA1 PPP1R3D ZFP90 ZNF512B TAOK1 ENPP5 ZNF653 ZNF440 CTAGE15 ERBIN ZNF490 MLH3 CENPS TMTC1 MDFIC PCYT2 ZNF70 HPS3 ZNF415 MAPKAPK3 ZNF12 CDPF1 PPP4R1 IGIP FAM120B SCAND3 ZNF778 ZNF275 ZNF669 PIGO ARID2 DRC9 NOX5 ATP13A1 RB1CC1 HDDC3 CLOCK CCS ZNF544 RFT1 UTP14C ZNF189 TTC22 LRWD1 ZCCHC3 PLEKHM1 NDUFAF8 PKN3 HAUS6 AGFG2

Column: Table_3.xlsx-S3_unique_up_MSC_B_2-48_elements_included_exclusively_in_BFTC905_MSC_up; Table_3.xlsx-S3_unique_up_MSC_B-48_elements_included_exclusively_in_BFTC905_MSC_up
Genes (44): UBE2W MTX3 NOVA2 COQ8A MID2 PSPN TUBB4A NUDT4B SPRY2 WBP1 SPTSSB PTMS RGS17 SLC29A4 CDKN1B IL33 WIPF1 SH2D3C SRF TCP10L RARG CNTFR FRAT2 DLL4 INSL3 BORCS5 MYC DIS3 BDKRB1 F2R STON1 HJURP TMEM81 INO80B FAM131A PTGDR2 UQCC6 PROCR MMRN2 ATG14 FAM25C FIP1L1 CLK4 ERCC5

Column: Table_3.xlsx-S4_unique_down_MSC_B-159_elements_included_exclusively_in_BFTC905_MSC_down; Table_3.xlsx-S4_unique_down_MSC_B_2-159_elements_included_exclusively_in_BFTC905_MSC_down
Genes (151): TAF2 RPP14 SIGLEC15 WBP1L CDS2 SMIM10L1 FOXQ1 DUOX1 BNIP3 MSH2 B3GNT3 FANCE TOR1A USP34 MEF2A FURIN FIRRM ENPEP SETMAR EPHX4 HSPA1L EDEM1 ANKRD50 LAMA3 DMAC2L SH3BP5 LYSMD4 SUPT20H ELP1 NGEF JOSD1 ETS1 ITPRIPL2 KIF13B GOPC UBE3B RAB15 TBC1D3L NCBP1 ATAD2 PDZD2 NAA35 AOAH RBM10 PGK1 FAAP24 FRYL TGFBR1 PRODH CNPY2 BSN MT-ND3 RASA1 WDR5 YAE1 SKIC3 SLC44A5 SSH2 AP4M1 INPP4B FAAP100 ACTR1B ALG6 SLC4A2 CDC42EP3 SLC25A13 PSME3 KIRREL1 UTRN ARPC4 RBPMS PHACTR2 IFT88 CMTR2 FANCC EXOC7 NFE2L3 SIPA1L2 FRY TMEM181 NEDD4 KRABD2 RPS6KA4 CNPPD1 ATP10D GUCY1A1 RRP7A FANCG STAT6 ANKRD12 DNAAF19 SH3PXD2B TFDP1 ESYT2 SNAI2 SMCHD1 C1QTNF1 ABCD3 AKAP11 KRABD3 SEMA4C MYBL2 CACHD1 SPG11 NOP56 TMEM52B GPRASP2 SLF1 PAG1 ERLIN2 IRF9 C5orf24 AKNA MAEA LPCAT2 SLC25A24 BCDIN3D DHRS13 IRAK4 GALNT1 AFF1 EEF2KMT FOXL2 BMPR2 TBCD MCM3AP CYP2U1 SH3D19 POLR1A PLIN2 MED1 RAP2B PLEKHA2 TCTN2 ARHGEF7 FADD PCF11 BBS12 RPTOR MEAK7 SEMA3A KCTD20 ARLN E2F1 PLAAT3 ATMIN HK2 NT5DC2 YEATS2 MT-CYB XPA

Column: Table_3.xlsx-S5_unique_up_FB_V-283_elements_included_exclusively_in_VMCUB1_Fib_up; Table_3.xlsx-S5_unique_up_FB_V_2-283_elements_included_exclusively_in_VMCUB1_Fib_up
Genes (241): AJM1 YBX3 GPR176 FBXO44 PLPP3 PPP1R27 CRACR2B SERPINE1 GBP2 RBM25 POLL TMEM200B SOD2 SLC25A27 GRAMD4 CORO7-PAM16 ENPP5 SINHCAF PLEKHH2 SLC6A9 BTN3A1 TPBG TMC6 SECTM1 CCNL1 FNBP4 ECE1 HFE CYP24A1 CCDC28A TMEM178A ZNHIT3 SAXO4 NOTCH3 VWA5B2 AKR1C3 HDAC5 LRP11 REM2 CACNB3 HSD11B1L RHCG HLA-F LRATD2 TMOD1 RPLP2 WDR27 ALDH2 ATP2A2 P4HTM FAAH2 NUCB1 BTG2 GLDN BCL3 TMEM9 TMEM42 F11R HES1 SLC25A23 RTBDN TMEM86B CEP44 DNAJC4 KLF11 WFDC2 RND1 ARFGAP3 E4F1 RAP2C DRD4 PRSS21 BTN2A2 PLPPR2 PARM1 FAM193B PGGHG CEBPB MISP3 RNF225 IFITM1 TFAP2A MLLT3 RAB26 ASIC3 PSTPIP2 TOMM20 CXCL16 PTMA ZNF420 TMEM263 WDFY1 HLA-B COL16A1 RPL31 SLC7A6OS LENG8 HCAR3 CAB39L ZNF134 CREBZF RNASE4 CD82 NR4A2 IL15RA MERTK SNAP91 PCOLCE TAPBP NFYA CCR10 COL9A2 IER3IP1 ENGASE TTC14 FAM174A CCDC69 HTR2C TSLP VWDE TENT5C GPR20 EPHX1 IQSEC2 MPC2 KRTCAP3 TEX19 SLPI RPS25 S1PR2 DMRTA1 SESTD1 MB21D2 MFGE8 PHLDA2 C1R NFKBIA EBI3 PLPP1 C2 CREG1 MARCKSL1 RPUSD4 SLC8B1 C22orf23 CD74 ZBTB25 SEMA6B TLE3 PLEKHG6 ABCB4 WBP1 PADI3 CSRP2 SRCIN1 SLC16A2 CIART TOM1 FKBP10 YPEL3 CTBS COQ8A MCAM HSD17B14 STK11 GCH1 LIN7A REL CDYL ATAD1 NUDT2 PARD6B PPM1M EREG RASA4B NME4 ANKRD65 PEX13 SMARCD3 EIF4EBP3 PDLIM4 ELMOD1 MAP3K8 NGRN CDKN2A NR1D2 DENND3 YPEL2 ISYNA1 PPIC JAK3 TMEM182 GAA PSAP SHOX2 KCNK5 TOMM7 N4BP2L1 H2BC21 ZFAND3 PLCE1 TRAF2 CDKN1B FKBP14 CPD HLA-C GCSAM IRF2BPL DIRAS1 MFAP2 B4GALT1 SAA2-SAA4 FAT2 RAB24 MMP24OS NME3 CD14 PELI2 RNF208 ZNF692 TPRA1 PNISR TCP10L SIM2 CD40 ATG16L2 HLA-A SQOR TNFAIP3 SFT2D3 PCGF2 MSL1 USP2 NGFR NELL2 APOBEC3D JUN ITPKC QPCT SLCO1A2 TRIP10

Column: Table_3.xlsx-S6_unique_down_FB_V-259_elements_included_exclusively_in_VMCUB1_Fib_down; Table_3.xlsx-S6_unique_down_FB_V_2-259_elements_included_exclusively_in_VMCUB1_Fib_down
Genes (235): EPOP SLC37A3 SRRT MDFI ATR SPDYE2 VMA12 FPGT NOP14 CPSF3 SLC35B3 BIN3 RSU1 PRIMPOL EPPK1 NDC80 AMMECR1 N4BP1 MT-ATP8 ASPM SH2D4A GMNN CACTIN CTAGE15 MTBP HYAL3 CNOT10 MFSD1 SFMBT1 CUL1 BUB1B MARS2 TYMS SPA17 RTKN2 ZSCAN29 CTXN1 IL17RA DNAAF9 AFF4 EIF4EBP2 SGO2 KIRREL1 FANCD2 RB1 KCTD15 PIK3AP1 FJX1 HMGB3 ZBED8 DHX37 JMJD4 SDR42E1 STAMBPL1 VRK2 SNX18 PUS1 SUSD1 MT-ATP6 DCLRE1C CC2D2A ILKAP FANCI MPDU1 GJB2 MSTO1 STXBP4 CDC6 COG2 LRRC40 FAM162A DKK1 CDC42BPB ATP6V0A2 IGFBP3 CPTP TBC1D31 NLRP2 THOC1 PLGLB2 TRAIP SHANK2 CADM2 SOWAHC MTHFD2L ARHGAP42 PARP8 SLC38A4 RPP25L NUP42 SPAG1 PABIR1 CHAC1 ARMC7 KIF20B CENPP SKA1 CHAC2 SLC30A6 PTPRS ANGEL2 KRT14 BTRC CROT MYADM CXCL11 HAUS6 PSMC3 KRT19 TP63 CUL2 ZMYM4 SCLY HTR7 CENPF ABCA1 AMIGO2 TEDC2 GALE PAK1IP1 ZNF512 USP11 PLCG2 FAM81A TEPSIN CD83 TLR3 ARPC4 PFKFB3 RAD50 PHLDA1 SEH1L HEATR1 PMS1 NME1 NOL8 IFT74 LSS SRBD1 TACC2 CCDC88A WDHD1 FOXM1 UBE2D4 MBNL3 GPR153 HNRNPAB TXNDC9 CLU SMC2 ZNF181 LMBR1 RAI1 NAP1L2 SCN9A PLAAT2 NOL9 AEN IL17D ATPAF2 PGBD1 AP3B1 CFAP251 GFUS ACTB EFCAB11 MRPL15 TCHP CASKIN2 BRMS1 GLMN TRAM2 GPER1 MELK FBF1 PPP2R1B SPTBN5 SETMAR TIGAR CHAMP1 DDX31 HYLS1 TRPM2 SLC37A2 RPUSD1 CMTR2 ANKHD1-EIF4EBP3 AIMP2 MAB21L3 SCRN3 ZNF12 PTPRE DRC3 ZMYND8 SPOCK2 TP53AIP1 PLRG1 COMMD4 ARMC6 ZNF830 MUC1 FGD2 NT5DC2 KAT2B NCAPG FUT1 FRRS1 TBXAS1 LRWD1 DARS2 INPP1 ZBED5 NAE1 C19orf47 ALKBH3 MAGOHB GJB5 RNF115 TOPBP1 RBM10 JMJD8 ISG15 MLYCD KIF13B MCM7 DMAP1 POLE AP5B1 TTC1 NCAPH OXCT1 SHCBP1 TRMO JAZF1 ACSL1

Column: Table_3.xlsx-S7_unique_up_MSC_V-312_elements_included_exclusively_in_VMCUB1_MSC_up; Table_3.xlsx-S7_unique_up_MSC_V_2-312_elements_included_exclusively_in_VMCUB1_MSC_up
Genes (296): SELENOS DCAKD FLOT1 TYW3 BET1 TRAF3IP2 SDC4 CSTA RASA3 RAC2 FSTL3 SLC25A51 MICAL2 PRSS16 E2F7 C16orf95 CRELD2 FAM114A1 RIPOR1 ARCN1 RAB2B HECA ISCA2 SACS KHNYN CBLB GOT1 MAP3K9 CYP4F11 SRRM2 GOLGA3 ZNF595 FADS3 SYDE2 SDHAF1 NPC1 BCL2L1 LAMTOR5 PARP6 RUMY1 LDHD CAMTA2 S100A6 GOLPH3L UVSSA CIAO2B ANKRD13B TMEM120A PCGF1 ALG3 SLC39A14 SIL1 S100PBP ZNF8 KLHDC10 TRIM47 HJURP MSANTD3 CAPN7 APOBEC3F DVL1 SLC6A6 CNPY3 DAPK3 COA8 VMAC FXYD5 GBF1 TDRKH MGAT4B CLCN6 COPB2 CREB3L2 MEF2D GLUD1 CTH MVD PMM1 SORBS1 N4BP3 RSKR GDAP2 GCAT CLYBL NBEAL2 PCSK9 RUMY4 TMEM158 MAP1B YARS1 EYA3 TP53I13 ZFPL1 SH2D5 PXN ACTMAP COG3 MPC1 CNEP1R1 TMEM81 P3H4 WIPF3 FTCD CNGB1 TMF1 THBS4 SND1 MT1E SPINDOC KIFC3 ZNF185 FRS3 RAB11FIP5 SOCS7 IFFO2 USP36 DYRK3 WNK4 KDM7A SMNDC1 RAB32 GOLGA4 ACSS2 PDIA6 CDH24 TSPAN4 HDAC9 ASNS GDPD1 TIMM17A ELOVL5 NIPAL3 PPP2R5D PLOD3 ZCCHC24 NKAP GNE RNF168 KRT8 PIP4P2 SDR16C5 PHLPP2 ELF4 NPC2 OPRL1 CAPN2 ACTN1 WHR1 OTUD3 DSE MCRIP2 RRP8 LIAS NDUFS7 DPH7 ARL2BP CHPF ENTREP3 ERG28 CYTH3 WHAMM ZBTB43 ARHGAP33 TADA1 LIME1 SMURF1 MTHFD2 KCNK6 CDH13 SEMA3C MAP3K10 LENG1 NXT1 ZNF598 CEP120 AXIN1 SEC14L1 CRACD RTN4R ZBTB46 PLK2 DCAF11 NANP HOXB9 PRICKLE3 LCOR ANAPC13 MTCL2 ZNF699 IL1R2 IRF5 PAQR6 CALCR C1orf52 SSTR3 XAB2 MAN2A2 SHC1 DCUN1D2 SNPH SMOX SLC9A1 UBE2S RNF112 CS MAPKBP1 GRPEL2 SC5D ALDH18A1 CCDC88B SUCO FLNA ECM1 GNA15 AARS1 CBL NAV2 AREG EIF1AD HS1BP3 PCBD1 SEC22B MCTP1 ZNF121 EPOR MTFR1 MCEE IL18 SMTN KMT2A AXL TC2N ODAD1 AKAP12 IL17RE CGB7 AGPAT2 UFL1 WDR24 ESRRA STYX METTL25B LARP1B MYH9 DYSF AGO3 PDK4 DEF6 SEMA3F SBF2 TGFA HOXB1 FAM131C ABHD10 YPEL1 HSD17B7 MSN SEC23A PEAR1 TNNT1 CDT1 ABCC3 DNHD1 FOSL1 RAP1GAP MRPL2 YIF1B SEC24C SMG9 FADS1 CCDC85B NDST1 WIPF1 IDI1 FGFR4 YRDC BMP6 FASN ABTB1 CYP2S1 GSDME ADARB1 VDAC2 KCTD13 CIB1 CYP11A1 TTC9 C11orf24 TRAF7 PDZD7 WBP2 PDP2 RNF169 RAPH1 FLNB HMGCS1

Column: Table_3.xlsx-S8_unique_down_MSC_V-345_elements_included_exclusively_in_VMCUB1_MSC_down; Table_3.xlsx-S8_unique_down_MSC_V_2-345_elements_included_exclusively_in_VMCUB1_MSC_down
Genes (300): UGT1A1 TIGD6 FBXO28 EHMT1 TRIP11 DIS3L ESRRG MTMR6 ARID1B C5orf24 DZIP1L MEF2A ACTR10 PPP1R13B HS3ST1 ACCS PIK3R3 LZTFL1 GSAP FIGNL1 CEP128 IQCE RALGAPA2 S100A11 MB EPS8L1 GEMIN4 ERMAP IFT172 TRAPPC12 ANTXR1 CYP27C1 GTPBP8 CREB1 ARHGAP42 CCDC191 BICDL2 PLEKHG1 INTS5 FGFR3 FGFBP1 SLF1 NRIP1 PLEKHA7 TPI1 TAPBPL TUG1 CNGB3 LUM AOPEP GCFC2 RASSF7 CACHD1 STK38 SYTL1 H2AC11 CLEC2B FANCF VPS29 GAREM1 MAPK10 SLITRK3 ID1 BRINP3 NEK7 ARHGAP32 CYBC1 KCNJ15 GTF2IRD2 YTHDF2 NRG4 NRP1 CTR9 TENM3 SPRY1 EPHA7 CTDSP1 PEX11A DZIP1 LGALS9 HOXB7 SORBS2 CLCN1 FASTKD1 MARVELD1 ZNF606 PITX1 JMJD7 PCDHB13 ABHD14A RABEP2 ANKRD44 COL18A1 SORL1 ELF3 MILR1 IP6K3 CEL FANK1 S100P GBE1 CHAF1B TCF4 ACTR3C EPHX4 CRISP3 SLC1A3 CARD6 ZNF407 LMLN ATP9B ZNF48 H3C15 FOXF2 ARFRP1 ZNF611 RANBP10 ZSWIM5 SYTL4 DNAAF19 LIMS2 ABCB10 ACSL5 DSC3 C7orf25 DCPH1 PARP4 MSRA NOL12 PHLPP1 UHRF1 ANXA8 TTF2 FBXO32 NFATC2IP F8 PIK3C3 CRYZL1 CENPB ZNF283 CYP1B1 SPTLC3 EPM2AIP1 RHOV TMEM67 H1-2 ZMYND11 UROS ZMPSTE24 ZNF789 FHL2 GPRC5C TGM5 EFHC2 TASOR FEN1 GPR19 PEX11G ZNF629 FIGN FANCL FAT4 RBBP9 DPY19L1 GABRG2 SRPX2 KLF14 HNMT CRACDL PPP2R3A SERTAD4 INO80 GPRC5A TRIM22 LRRK2 GEMIN7 TIGD2 APOL1 IGSF10 FAM131B PLOD2 NCOA2 C15orf62 ACSS1 SLC25A13 TMC5 ELF5 PRMT9 H2BC18 VPS13B HCAR1 KRT31 TRADD IFI35 MYLK4 IL6ST VPS13D SSBP2 MYO1B EPB41L4A FAM135A IFIT5 ZNF76 EME2 SAMD9L CIRBP C12orf43 PRXL2A NEXN CENPE PTPRR SMPDL3B ZNF804A ST7 SSPN DPCD ZNF765 APOL6 ALDH3A1 RSPO3 RANBP6 GBP4 ARHGAP18 ZNF17 DHFR MUC20 BBS9 ZNF79 ATPSCKMT SMO PLAAT4 MCC BMP3 FSAF1 NIBAN1 PHTF1 BRD3OS TPM1 PLAT PROC MYO18A AFAP1 CFI LRIG3 IMP3 CTSO TOP2B C1orf216 CDC42EP3 MATN2 PEX12 APOL3 HS6ST2 EEF1AKMT1 CFAP44 CITED2 PCDHGA1 MLH1 GABRA3 COXFA4L2 SERPINB3 RABL2B RNF149 SREK1 NAA40 MMP7 GATD1 ARHGEF9 SOX13 NRM HMMR TMEM98 KRT4 RIPOR2 RNASEL CLBA1 FAAP100 NCOA7 CCDC157 HAS2 WDR81 GNPTAB ZNF827 SELL BRCC3 ZNF416 LIPT2 LPIN3 ZNF33B DNAL1 SVIL TET2 BHLHE41 CSPG5 SEMA3E BLNK SPATA31H1 FABP5 TEX9 CHAF1A
